Source: Rummagene, which extracts columns of genes from supplementary tables. Genes are given as human symbols even where the study used another organism, and not in the table's order.

Genes (13): ALK, BMPR1A, BMPR1B, BMPR2, CD14, DIP2A, ENG, FSTL1, FZD4, TGFBR1, TGFBR2, TGFBR3, TLR4
Column: 41467_2023_41832_MOESM4_ESM.xlsx-Fig_7i-Unnamed_0
Caption: Source Data

Paper: PMC10539336
